Paper: PMC11150407 (part 16 of 37)
Gene lists read by software from the paper's tables and supplementary files (Rummagene). Names were converted to human gene symbols, whatever the organism studied; row order is not kept.

Column: 41467_2024_48953_MOESM6_ESM.xlsx-Table_S3-4-Unnamed_92
Genes (113): AFDN, ARF6, ATM, ATP2A3, AXIN1, BBC3, BCAR1, BDNF, BMP8A, BMPR1A, CAB39L, CAMK2B, CAMK4, CARD9, CCL17, CCNB3, CCND2, CD3G, CDK2, CDKN2A, CHRM2, COL4A5, CTSO, CYP2E1, CYP4A11, DLG4, DLGAP1, EHMT1, EIF2AK3, FARP2, FGB, FOS, GNAI2, GNRH1, GSK3B, H2AB2, H2AC14, H2BC26, H3C6, HLA-DMB, HRAS, IFNA4, IFNA6, IKBKB, IKBKG, IL12A, IL17D, IL1A, INS, IRAK4, ITGB1, ITGB2, ITPR1, JAK2, KIR2DL3, LPCAT1, LYN, MALT1, MAPK9, MTOR, NDUFB2, NDUFB4, NDUFB6, NDUFB7, NDUFS1, NFATC1, OR1K1, PDE4C, PIK3C2G, PIK3CB, PIK3CD, PIK3R3, PIK3R6, PLCB1, PLCB2, PLCB3, PLCG2, PLCZ1, PLXNA2, PPP1R12A, PPP2CA, PPP3CA, PPP3CC, PRKACA, PRKAG2, PTGER2, PTH, PYGL, RAB7B, RAD21, RAPGEF4, RARA, RBM25, RPS19, RPS6KA5, RRAS2, SDC3, SEC13, SHC3, SLC18A2, SORT1, SP1, SPDYE1, TACR2, TGFA, THBD, TLR1, TNFRSF11B, TXNRD3, TYK2, UBE2G1, WNT9B, ZNF45

Column: 41467_2024_48953_MOESM6_ESM.xlsx-Table_S3-4-Unnamed_93
Genes (109): ADAR, AREG, ATM, ATP2A2, ATR, BMPR1B, BRAF, CAMK1, CAMK2A, CAMK2D, CARD8, CASP9, CCND1, CCR1, CD14, CDK6, CDKN1A, CLDN11, CMPK1, COL4A4, COX4I2, CX3CL1, EP300, FCGR1A, FCGR2A, GAA, GABRB3, GNAI1, GNAI3, GNAQ, GNGT2, GPAT2, H2AB3, H2AC13, H3-3B, HTR3D, IFNA5, IKBKB, IL18, IL1B, IL22, ITCH, ITGB1, JAK3, KCNJ8, KIR2DL4, LAMA3, MAP2K7, MAPK3, MAPK4, MAPK8, MAPK9, MAPKAP1, MEN1, MT-CYB, MYH7, NCBP2, NDUFB1, NDUFB3, NDUFB6, NOB1, NOS2, OR2M2, ORC5, OSMR, P2RY12, PDPK1, PHF10, PIK3C2B, PIK3CA, PIK3R2, PLCB1, PLCB3, PLCB4, PLCG1, PPP3R1, PRKAG2, PRKAG3, PTGS2, RAB5C, RAD23B, RB1CC1, RBM22, ROCK1, RPL37, RPS6KA3, RRAS, RRAS2, SDC4, SHC4, SHH, SKP2, SOCS1, SOS1, STAT3, TBC1D1, TERT, TFF1, TGFB1, TPCN1, UBE2QL1, URAD, WAS, WNT16, WNT9A, WNT9B, YWHAE, YWHAQ, ZNF41

Column: 41467_2024_48953_MOESM6_ESM.xlsx-Table_S3-4-Unnamed_94
Genes (108): ACTA2, ARRB2, BMP4, BMPR2, BRAF, CAMK2A, CASP6, CCL19, CCL27, CCR9, CD14, CD3E, CDK2, CDK4, CEPT1, CTNNB1, CTSL, CTSS, CUL4B, CYP4A22, DAB2IP, FCGR2B, FCGR3B, FGG, GIPR, GLI3, GNA11, GNAI2, GNGT1, H2AX, HK1, HLA-DMB, HLA-DPA1, HLA-DQA2, HTR3E, IFNA8, IKBKG, IL21, IL3, IRAK4, JMJD7-PLA2G4B, JUN, KIDINS220, KIT, LAMA2, LHPP, MALT1, MAPK3, MAPK8, MAPK9, MECOM, MMP9, MYH2, NAGA, NDUFB2, NDUFB5, NFATC2, NFATC4, NOS1, NRXN1, OAS1, ORC2, PABPC5, PDE4B, PFKM, PIK3C2A, PIK3R5, PKN1, PLCB1, PLCB4, PLXNA1, PPP1R12C, PPP3CA, PPP3R2, PRKAG1, PRKAG3, PTEN, PYGL, ROCK2, RPL36, RTN3, SGK2, SHC1, SLC4A2, SLC8A1, SOS2, SP1, SPDYE3, SSX1, TAF4B, TBC1D4, TGFB2, TGFBR1, TLR3, TNR, TPCN2, TXNRD2, UBE2G2, UGT2B7, USP39, VHL, VPS4A, WASL, WNT8B, XPO1, YWHAB, YWHAH, ZNF229

Column: 41467_2024_48953_MOESM6_ESM.xlsx-Table_S3-4-Unnamed_95
Genes (106): ABL1, ACACB, ADORA2B, ADRB1, ANGPT2, AP2A2, ARF1, ATG101, ATP2A1, BMP7, BMS1, BRCA1, CAMK2B, CAMK2D, CASP12, CCNB2, CCR8, CD3D, CD59, CDK6, CHRM5, CLDN10, COL4A6, COX5B, CTSK, CUL4A, CXCL8, CYP11B1, DHX8, DNAL1, DPYS, EHMT2, EP300, FCGR3A, FLNA, GABRB2, GH1, GNAI1, GNAI3, GNG13, GPAT4, GSK3B, H2AC16, H3C7, HLA-DPA1, HLA-DQA1, HSP90AB1, HTR3B, IFNA7, IKBKB, IKBKG, IL6, ITPKC, JAK1, JMJD7-PLA2G4B, KLRC4-KLRK1, KRAS, LAMA5, LAPTM5, MAPK1, MAPK3, MAPK8, NCBP1, NDUFB1, NDUFB4, NFATC1, NFATC3, NGF, NOS3, NPR1, OR4Q3, ORC1, PDE4A, PFKL, PGAM5, PIK3CB, PIK3CD, PIP4P1, PLCB2, PPP2R1B, PPP3CB, PRKACB, PRKAG3, PTPRM, RAC3, RAD23A, RARB, REC8, RPL39, RPS6, RPS6KA2, RRAS2, RTN4, SHC2, SLC3A2, SOS1, SOS2, STING1, TERT, TRADD, TXNRD1, TYK2, UQCRFS1, VPS4B, WNT8B, ZNF107

Column: 41467_2024_48953_MOESM6_ESM.xlsx-Table_S3-4-Unnamed_96
Genes (105): ACP5, ADORA2A, ADORA2B, ADRB2, AP2A1, AP3D1, ARF6, BBC3, BCL2, CAMK2A, CAMK2G, CASP7, CASP9, CCL5, CCNB1, CCR7, CDC42, CDIPT, COX4I1, COX7C, DDX46, DLX5, DNAL4, EDNRB, EGLN2, EIF2AK2, ELAC2, ELOB, FCGR3B, FLNB, GNA11, GNAI2, GNG12, GSN, HK3, HLA-DMA, HRAS, HTR3C, IFNA2, IFNB1, IFNG, IKBKB, IL18, IL2, IMPA1, ITGA2B, ITGAM, LAMA4, LRRC4, LTA, MACROH2A1, MAPK1, MAPK9, MRAP, MYH3, NDUFB3, NFATC2, NPR2, NPY, OPRD1, ORC4, PIK3CA, PIK3CB, PIK3CD, PIK3R3, PKN3, PLCB2, PLCB3, PLCG2, PPP2R2B, PPP3CB, PPP3CC, PRKACA, PRPF19, PRPS1L1, PTGER4, PTGIR, PYGM, RAB10, RAC1, RANBP3, RAP1A, RIOK1, RPS10, RPTOR, RRAS, SGK3, SHC2, SHC3, SIPA1, SLC4A4, SLC8A2, SMARCE1, SPDYE2, SPDYE5, SSX2, TGFBR1, TGFBR2, TNFRSF1A, TRADD, UGT2B28, WNT5A, WNT8A, WNT9B, ZNF227

Column: 41467_2024_48953_MOESM6_ESM.xlsx-Table_S3-4-Unnamed_97
Genes (103): ADRA1D, ALOX15, ATP5F1A, ATP5MG, AXIN2, BLNK, CAMK2B, CAMK2G, CARD6, CASP10, CASP8, CCL2, CCR6, CD55, CDK2, CDKN2C, CEBPB, CLEC1B, CLEC7A, CREB5, CRK, DRD1, EGLN1, EP300, FCGR3A, FGD1, FLNC, GABRB1, GNAI1, GNAI3, GPAT3, GSK3B, GSTP1, H2AC15, H2AC25, HK2, HLA-DRA, HRAS, HTR3A, IFNA1, IFNG, IKBKB, IKBKG, IL1A, IL5, ITPKA, ITPR2, KCNJ3, KLHL9, LAMA1, MAPK1, MAPK3, MAPK9, MCOLN1, MEF2B, NDC1, NDUFB2, NDUFB9, NFATC1, NFATC4, NRXN3, ONECUT1, OR4Q2, PDK1, PIK3CA, PIK3CD, PIK3R2, PIK3R5, PIP4P2, PKN2, PLCB1, PLCB3, PPP1R12C, PPP2R2A, PPP2R2D, PPP3CC, PRKAG1, RAB8A, RAC1, RAC3, RAP2C, RASSF5, RBM8A, RPL38, RRM2, SGK1, SHC4, SLC7A1, SNAP29, SNX12, SOS2, SPDYE4, SS18, SYK, TERT, TGFBR2, UBE2G1, UCHL1, USP7, WNT16, WNT5B, YWHAQ, ZNF226

Column: 41467_2024_48953_MOESM6_ESM.xlsx-Table_S3-4-Unnamed_98
Genes (99): ACACA, ADORA2A, ADRA1B, AKAP13, APC2, ATP5F1B, ATP5MF, BCL2, BMP6, CAPN2, CASP9, CCL3, CCL4, CCR5, CDK4, CDKN2A, CTSD, CTSL, DDX42, DET1, DNAJC3, DRD2, DUSP6, EGFR, ELAC1, ELOC, F2RL3, FADD, FXYD2, FYN, GAB1, GALC, GLG1, GNAI1, GNGT2, GRIK4, GSK3B, GYS1, H2AZ2, HLA-DMB, HLA-DQB1, HRAS, IFNA4, IFNA6, IFNE, IMPA2, INS, ITGAL, ITPR2, JAK3, KCNK2, KRAS, MAPK1, MAPK3, MAPK8, MAPK9, MAPKAPK2, MEF2A, MT-ATP8, MYBL2, MYH4, NDUFB2, NFATC3, NFKBIB, NPR1, OAS1, ORC3, PIK3CD, PIK3R3, PKLR, PLCB1, PLCB4, PPP1CA, PPP3CC, RAB22A, RAC1, RAC3, RAP1B, RPS12, RPS6KB2, SCARB1, SENP2, SHC1, SHC4, SLC8A3, SOCS3, SOS1, SPATA2, SPDYE6, SRGAP3, STAT1, TH, TLR2, UGT1A6, UQCRFS1, VWF, WNT8A, WNT8B, ZNF468

Column: 41467_2024_48953_MOESM6_ESM.xlsx-Table_S3-4-Unnamed_99
Genes (97): ADORA2B, ADRA1A, AGAP2, ATP5F1C, ATP6V1G1, AXIN1, BMP5, BUB1, CAMK2D, CAMKK2, CASP3, CASP8, CCL3, CCR4, CDIPT, CLDN16, COX7B, CTSK, CXCL9, DNAJC1, EEA1, EGLN3, FCGR3B, FUS, GLB1, GNA11, GNAI1, GNAI2, GNGT1, GP1BB, GSK3B, GYS1, GYS2, H2AC20, H3C15, HRAS, IFNA5, IFNB1, IFNGR1, IGBP1, IKBKG, IL1B, IL4, IL6ST, IRAK1, ITPKB, ITPR3, JMJD7-PLA2G4B, KCNK3, MAPK1, MAPK3, MAPK8, MECOM, MEF2D, NDUFB1, NFATC2, NFKBIA, NFYB, NOS2, NPR2, NUP133, PDE3B, PECAM1, PFKP, PIK3R2, PIK3R3, PLCB1, PPP1CB, PQBP1, PRL, PTGS2, RAC1, RAC2, RIOK2, RPS11, RPS6KB1, RRM1, SEC61G, SHC2, SHC3, SLC18A1, SLC9A1, SOCS3, SOS2, SPN, SPP1, SRGAP2, TLR9, TRPM7, TYK2, UBA7, UGT1A5, UQCRB, WDR24, YWHAH, YWHAZ, ZNF347

Column: 41467_2024_48953_MOESM6_ESM.xlsx-Table_S3-4-Unnamed_100
Genes (97): ADIPOR1, ADSL, AGPAT1, ARHGEF1, ARHGEF2, ARRB1, ATP6V1G2, BCL2, BMI1, BMP4, CAMK2A, CAMK2G, CAMK4, CASP2, CASP3, CASP9, CCL2, CCR3, CD58, CDKN2B, CDKN2C, CHD8, CLDN15, COX4I1, CTNNB1, DAPK2, DNAJC5, DRD3, F2, FAS, FGD3, FPR2, GH2, GNAI2, GNAI3, GRM2, GSK3A, GSK3B, GYS2, H2BC1, H2BW1, H3-5, HRAS, IFNA8, IFNB1, IL6, ITPR2, JAK2, KRAS, MAGOHB, MAP2K6, MAPK1, MAPK3, MEF2C, MPZL1, MT-ATP6, NCK1, NDUFA9, NDUFB1, NDUFB8, NFATC1, NFKBIA, NFKBIB, NOS3, NPY1R, OR2AE1, OXT, PAK4, PDE3A, PHKG2, PHLPP1, PIK3R2, PIK3R3, PIK3R6, PLA2G15, PPP2CA, PPP2R2C, RELA, RPS14, RPS6KA5, RPTOR, RRAS2, SEC61B, SEMA7A, SNU13, SOCS4, SOS1, SRC, STAT1, SYK, TNFAIP3, UBA6, WNT6, WNT9A, XDH, ZFYVE27, ZNF589

Column: 41467_2024_48953_MOESM6_ESM.xlsx-Table_S3-4-Unnamed_101
Genes (95): ABCB1, ABHD6, ADORA2A, AGPAT2, ARHGAP35, ATP1B4, ATP5MC3, ATP6V0D2, ATP6V0E1, BCL2, BGLAP, BID, BMP2, BRAF, CAMK1, CAMK2B, CAMK2G, CASP3, CCL3L1, CCNE2, CD36, CDK4, CDKN1B, CDKN2A, CDKN2D, CLDN23, CXCR2, CYCS, DAPK1, DNAJC3, DRD1, DRD4, FADD, FCER1G, FOS, GNAI3, GP1BA, GRIK5, H2AC21, H3C14, HDAC3, HLA-DPA1, HRAS, IFNA7, IKBKB, IL1B, IL7, ITPR1, ITPR2, JUP, KRT25, MADCAM1, MAPK1, MYH7, NCK2, NDUFA8, NDUFB7, NFATC4, NFE2L2, NOS3, OR11H7, PAK3, PDCD4, PDE4D, PF4V1, PHKG1, PIK3CB, PIK3CG, PIK3R2, PLCB2, PPP2CB, PPP2R3A, RAB14, RAC1, RAC2, RANBP1, RBPJL, RPS13, RPS6, RRAS, SENP2, SHC3, SIPA1L3, SOCS1, SRGAP1, STAT2, TYK2, U2AF1L4, UBR5, UGT1A4, WNT11, WNT8A, WNT8B, YWHAQ, ZNF225

Column: 41467_2024_48953_MOESM6_ESM.xlsx-Table_S3-4-Unnamed_102
Genes (92): ADIPOR2, ADM, APPL1, ATF6B, ATP2B4, ATP6V1G2, ATP6V1G3, BMI1, BMPR1A, BRCA1, CALR, CASP3, CCNE1, CDKN2A, CLDN14, CLDN22, COX7A1, CTLA4, CXCR1, DCK, DRD2, DVL1, DYNC1I2, EP300, FADD, FOS, GCG, GNA12, GNAI1, GNAO1, GNG13, GRM1, GSK3B, H3-3A, H4C16, HDAC1, HLA-DMA, HMGB1, ID1, IFNA2, IFNA8, IFNGR1, IFNGR2, IKBKB, IKBKG, IL33, IL6, ITPR1, KRT24, LOC102724594, MAP3K20, MAPK1, MAPK9, MCU, NDUFB6, NFATC3, NFKBIA, NOS2, NUP50, OR11H6, PAK6, PDPK1, PIK3C3, PIK3CA, PIK3CD, PIK3CG, PIK3R6, PLCB3, PLCB4, PLD2, PLIN1, PLXNA4, PPARG, PPP1CC, PTPN6, RPL13A, RPS6KA4, SCARB2, SDHD, SHC1, SHC4, SLC18A2, SLC25A4, SOCS2, SPTLC1, STAT1, STK4, UGT1A3, WNT8A, WNT8B, WNT9B, ZNF224

Column: 41467_2024_48953_MOESM6_ESM.xlsx-Table_S3-4-Unnamed_103
Genes (87): ANAPC4, APRT, ARHGDIG, ATP1B3, ATP2B3, ATP6V0E1, ATP6V0E2, BMPR1B, CAMK2G, CAMK4, CASP8, CCNE2, CD63, CDKN2B, CHUK, CLDN20, COL4A1, COX4I2, COX7A2, CSNK2A2, CTSH, CXCR4, DAPK3, DRD5, DVL2, FADD, FPR1, GNA11, GNA13, GNAI2, GNG12, GNGT2, GRM4, GTF2B, HLA-DQA2, ID2, IFNA7, IKBKE, IKBKG, IL34, IL6, IL9, IRF3, ITPR3, JAK3, LRRC4C, MAP4K2, MAPK9, MKNK1, MMP3, MRPL28, MTOR, NCAM2, NFATC2, NFE2L2, NRAS, NUP54, OAS2, OPRD1, OR14A16, P2RX1, PAK5, PCK2, PFKP, PLCB1, PLD1, PLRG1, PPP3CA, PTGER1, RAF1, RALBP1, RAPGEF2, RPS6KA6, SHC1, SHC2, SHC4, SLC18A1, SLC25A4, SOCS3, SYK, TGFBR1, THRB, TLR6, TSC2, UPP2, WNT6, ZNF587

Column: 41467_2024_48953_MOESM6_ESM.xlsx-Table_S3-4-Unnamed_104
Genes (90): ADRA1D, ADRB1, AGPAT3, ANAPC5, ATP1B2, ATP5MC1, ATP5PF, BCAP31, BMPR2, CAB39, CASP8, CCL17, CCL3L3, CCNE1, CD200R1, CD34, CDK2, CDKN1A, COL4A3, CSNK2A1, CTNNBL1, CXCR4, DDC, DVL3, DYNC1I1, FCGR2C, FOS, GBA1, GNAI3, GNGT1, GRM3, H3-3B, HDAC2, HLA-DMB, HLA-DQA2, IFNGR2, IKBKE, IKBKG, IL31, ITPR2, JAK1, JMJD7-PLA2G4B, KLF2, MAP2K1, MAP4K3, MAPK3, MAPK8, MKNK2, MRPS2, MTOR, NDUFB5, NF2, NFATC1, NPR1, OAS2, OR5AS1, PABPC3, PAK2, PCK1, PDGFRB, PHLPP2, PIK3CB, PIK3R3, PKM, PPP2R3A, PPP2R3C, PPP3CA, PPP3CB, RAB8A, RAC3, RHOA, RIPK1, ROCK1, RPS6KA5, SHARPIN, SHC1, SHC2, SLC18A2, SOCS1, SOS2, SPTLC2, STAT2, TGFBR2, TRAM1, TSC1, UBE3A, UPP1, WNT11, WNT8A, YWHAZ

Column: 41467_2024_48953_MOESM6_ESM.xlsx-Table_S3-4-Unnamed_105
Genes (90): ADRA1B, AGPAT4, ANAPC7, APC2, ATP1B1, ATP2B2, ATP6V1G3, BCAS2, BCL2, BMPR1A, BOK, CASP7, CCL5, CDKN2D, CLDN25, COL4A2, DVL1, EIF4E, ELOB, FOS, GABRR3, GCG, GNAI1, GRM6, GTF2E1, GZMB, H2AJ, HEXA, HGF, HLA-DMA, HLA-DPB1, HLA-DQA1, HLA-DQA2, HRAS, HTR2C, IFNA1, IFNA2, IFNGR2, IKBKB, IL32, LCK, LIMK1, MAP4K1, MAPK1, MAPK8, MYH9, NDUFA9, NDUFB4, NPR2, OAS3, OR2T8, PABPC4, PAK1, PAX5, PDE10A, PDE11A, PDGFRA, PIK3CA, PIK3R5, PLCB2, PLCB4, PPP2CA, PPP3CB, PPP3CC, PRKAG2, PTH1R, RNF152, ROCK2, RPS3A, RPS6KA1, SAR1A, SHC2, SIPA1L1, SIRT1, SOS1, SOST, STAT2, TGFA, THRA, TIMP3, TLR4, TNFRSF1A, UBE2Q2, UGT1A9, UQCRH, USP7, WEE1, WNT16, XIAP, YWHAH

Column: 41467_2024_48953_MOESM6_ESM.xlsx-Table_S3-4-Unnamed_106
Genes (89): ADRA1A, AGPAT5, ANAPC1, ARHGDIA, ATP5MC2, ATP6V0E2, ATP6V1G1, BMPR1B, CANX, CD38, CDK6, CDKN1A, CDKN2B, CFL2, CHUK, CLDN19, CLDN24, COL4A5, CTNNB1, CTSF, CYCS, DVL2, FADD, FOSB, GABRR2, GNAI2, GRIK2, GRIN1, GRM5, GSTO2, GTF2E2, GUSB, H2AC19, HEXB, HMGA2, HRAS, ICOS, IFNB1, IFNGR1, IGH, IHH, IL3RA, IRF3, ITPR1, ITPR3, JAK1, KIR3DL1, KRT23, LDLRAP1, LIMK2, MAPK1, MAPK3, MEF2C, MIOS, MRPL27, NDUFA8, NDUFB3, NUDT9, NUP58, OAS3, OR2T7, PALS1, PCK2, PGF, PIK3R3, PIK3R5, PLCB3, PPARA, PPP2R3B, PPP2R3C, PRKAG3, PTGER2, RAB7A, RPS6KA3, RPS6KB2, SAR1B, SDC4, SDHB, SF3A2, SIPA1L2, SPTLC3, TGFBR1, UBE2Q1, UQCRFS1, VEGFA, WEE2, WNT11, WNT8B, ZNF223

Column: 41467_2024_48953_MOESM6_ESM.xlsx-Table_S3-4-Unnamed_107
Genes (87): ADRB1, ADRB2, ANAPC2, ARHGEF2, ATP2B1, ATP6V1G2, BUB1B-PAK6, CAMK1D, CASP1, CASP3, CHUK, COL4A4, COX7B2, CTNNA2, CXCL2, DBF4, DIAPH1, F2RL3, FOS, FYN, GABRR1, GIT2, GPR37, GRM8, H2AB1, H2BC9, HLA-DPA1, HLA-DPB1, HLA-DQA1, IFNA1, IFNB1, IFNG, IL37, IMPDH1, IRF3, IRF7, ITGB3, ITPR1, ITPR2, JAK2, KIR3DL2, MAPK9, MCL1, MRPL24, MYH14, NDUFA7, NFATC4, NFKBIA, NFKBIZ, NRAS, OR2T6, OTX1, PABPC1, PCK1, PIK3CB, PIK3CD, PIK3R2, PIK3R3, PIK3R6, PPARG, PPP1CA, PPP2R1B, PPP2R3B, PPP3CC, PTGER3, PTGS1, PYDC1, RAB5C, RAC1, RAC3, RPN1, RPS6KA2, RPS6KB1, SF3A3, STAT1, STAT3, TAP2, TCIRG1, TGFBR2, TGM2, TNF, UGT1A8, WNT1, WNT6, WWP1, YWHAG, ZNF343

Column: 41467_2024_48953_MOESM6_ESM.xlsx-Table_S3-4-Unnamed_108
Genes (88): AP4E1, ATP5PF, ATP6V0E1, BCL2, BMPR2, BRCA1, CAMK2D, CAMK2G, CCL2, CCND3, CCNE2, CD40LG, CLDN18, COL4A6, COL6A1, COX4I1, CSNK2A3, CTSD, CXCL1, CYC1, DDIT4, DVL1, DVL3, EGFR, EIF4E2, ETV1, FGF21, FHL2, FNIP2, GIT1, GNA12, GRIK3, GRM7, GSTO1, H2AC18, HMGCR, HRAS, HTR2A, IDE, IFNA4, IFNG, IFNGR2, IL1A, IL6, IMPDH2, ITPR3, KIT, KRAS, KRT20, MAPK1, MC2R, MEF2C, MLXIP, MRPS7, NDUFA6, NDUFA9, NFATC3, NLGN4X, NRP1, OR13C8, PDPK1, PIK3CA, PIK3CD, PIK3R2, PKLR, PLCB1, PPP1CB, PPP2CA, PRKG1, PTGS2, PTK2B, RAC1, RAF1, RIPK1, RPS6KA6, RRAS2, SDHC, SEL1L, SERPINB5, SOS2, STAT2, TAP1, THOC2, TRADD, UBE4A, UGT1A7, ZAP70, ZNF222

Column: 41467_2024_48953_MOESM6_ESM.xlsx-Table_S3-4-Unnamed_109
Genes (88): ADCY10, ADRB1, ADRB2, ADRB3, AP2M1, APC2, ATP2A2, ATP5PD, ATP6V1G3, BRCA2, CAMK2A, CCND2, CCNE1, CDK4, CDK6, CFL1, CHUK, CLDN17, COL6A3, CTNNA1, CTNNB1, CTSL, CTSS, DVL2, EIF4B, EIF4E, ELOC, FOS, GNAI3, GSK3B, GYS1, HLA-DRA, HRAS, IL11RA, IL33, IL9R, IRF9, ITGB3, ITPR1, JARID2, KCNJ2, KRAS, LCK, MAPK1, MAPK8, MLX, MRPL22, MYLK2, NDUFA7, NDUFA8, NDUFB2, NLGN4Y, NOS2, NOS3, OR51T1, PAX7, PDE5A, PDPK1, PIDD1, PIK3R2, PLCB2, PLCB4, PPP1R14A, PPP2R2B, PTPN11, RAP1A, RBL1, RELA, RPN2, RRAS, SAP30, SDHA, SGSH, SH3GLB2, SHC3, SLC17A6, SLC9A1, SMPD2, STAT3, STAT4, TAOK2, THOC1, TLR4, TNFRSF13C, UBE2E2, WNT7A, WNT8A, ZNF101

Column: 41467_2024_48953_MOESM6_ESM.xlsx-Table_S3-4-Unnamed_110
Genes (87): ADIPOQ, ADRB2, ANAPC4, ATP6V0E2, CAMK2B, CCND1, CD48, CDKN1A, CDKN2A, CLN5, COL6A2, CSF1, CTSC, CXCL10, CXCL3, DNAJB2, DVL3, FCER1A, FGF20, FOS, FPR3, GPX1, H2AB2, H2AC17, H2BC3, HLA-DQB1, HTR2B, IKBKG, IL17A, IL2RA, IRF9, ITPR3, KCNJ3, KRT33B, MAPK3, MMP9, MRAS, MRPS6, MYLK3, NDUFA5, NDUFA6, NDUFA7, NEGR1, NQO1, OR2T5, PIK3CB, PIK3CD, PIK3R2, PLA2G12A, PLCB2, PLCB3, PLN, PPP1CC, PPP2CB, PPP2R2A, PPP2R2D, PPP3CA, PRMT1, PRPS2, PTCH1, PTGER4, PYDC2, RAC1, RAC2, RAF1, RAPGEF6, RPS6KA1, SEH1L, SMPD1, SORBS1, SOS2, STAT3, TAOK3, THOC3, TLR3, UBE2E3, UQCRQ, USP8, VMP1, WNT1, WNT11, WNT2, WNT6, WNT7A, WNT7B, YWHAE, ZNF584

Column: 41467_2024_48953_MOESM6_ESM.xlsx-Table_S3-4-Unnamed_111
Genes (87): ADRA1D, ANAPC5, AP4M1, APAF1, ARHGDIB, ATP5PD, BECN1, CCNE2, CDC40, CLDN7, COL6A5, COX20, COXFA4, CX3CL1, DFFB, DNAJB1, ETV4, FAS, FCER1G, FOS, FOXO4, GNA13, GNAI1, GRIK1, GYS2, H3C13, HEYL, HLA-DMA, IFNK, IKBKG, IL17F, IL6, INS, IRF7, IRF9, ITGB1, JMJD7-PLA2G4B, KCNJ4, KLF2, KRAS, KRT28, LILRA1, MAPK1, MEF2A, MRPL23, MTOR, MYH8, NDUFA6, NDUFA9, NDUFB1, NFATC2, NFE2L2, NR1H3, NRAS, OR2T4, PAK4, PARP4, PDGFRA, PDGFRB, PFAS, PIK3CA, PLA2G12B, PLCB1, PLCB3, PLCB4, PPP2R2C, PPP3CB, PRKAG1, RAC2, RAP1B, RELA, SHC4, SIN3A, SKIL, SLC17A7, SOS1, STRAP, TRAF1, TUBB4B, UBE4B, WNT1, WNT11, WNT3, WNT8A, XPO1, YWHAB, ZNF221

Column: 41467_2024_48953_MOESM6_ESM.xlsx-Table_S3-4-Unnamed_112
Genes (85): ADCY10, ADRB3, ANAPC7, ATP5PB, ATXN3, BAIAP3, BDNF, BECN2, BID, CANT1, CCNE1, CD40LG, CDK4, CHRM1, CLDN6, CLN3, COL6A6, CTNNA3, CXCL6, CXCL8, CYCS, DEFB4B, DVL1, EGFR, EP300, FCGR3A, GNAI2, H2AB3, HRAS, IFNA6, IKBKB, INS, ITPR1, JAK1, JAK2, JMJD7-PLA2G4B, KCNQ1, KRT33A, LILRA2, MAPK3, MEF2C, MLN, MRPS5, MYH10, MYLK2, NDUFA5, NDUFA8, OR2T3, PAK1, PARP4, PDGFRA, PLCB1, PLCB2, PPP2CA, PPP2CB, PTGIR, RALGDS, RBL2, RBM8A, RELA, RHOD, RPS6KA3, RPS6KB2, SH3GLB1, SHH, SLC17A8, SLC32A1, SOD2, SOS1, SOS2, SRC, STAT1, TAOK1, TRAF3, TUBB4A, U2SURP, WHAMM, WNT2, WNT4, WNT6, WNT7B, WNT8B, WWP2, YWHAZ, ZNF100

Column: 41467_2024_48953_MOESM6_ESM.xlsx-Table_S3-4-Unnamed_113
Genes (85): ADRA1B, ANAPC1, AP1G1, BECN1, BIRC2, BMP7, BRS3, CAMKK2, CANX, CASP12, CASP8, CAT, CCND1, CDK6, CHRM2, CLDN5, COL4A1, COXFA4, CRLF2, CXCL5, DDX3X, DVL2, EFNA5, ETV5, F2, FBXW11, FNIP1, GMPR2, GRIN1, H2AZ1, H2BC5, HLA-DMB, IGSF5, IL17D, IL2RB, IRF3, IRF7, IST1, ITGB2, ITGB3, JAK2, KCNJ3, KLB, KRAS, KRT27, LAMTOR3, LILRA3, MAPK1, MAPK3, MRPL32, MTMR14, NDUFA3, NDUFA5, NDUFC2, NMD3, NOS3, NTRK1, OR2T2, PAK3, PLCB2, PLCB3, PLCB4, PPARA, PPP2CA, PPP3CA, PTGS2, PYDC5, RAC3, RBPJL, RPS6KA2, RPS6KA6, RPS6KB1, RPTOR, SHC1, SHC3, SRC, SYK, SYVN1, TERT, TRAF2, WNT11, WNT3, WNT8A, XAB2, ZNF583

Column: 41467_2024_48953_MOESM6_ESM.xlsx-Table_S3-4-Unnamed_114
Genes (81): ADRA1A, ANAPC2, APH1B, AREG, ATP5PB, ATP6V1G1, BIRC3, C1QC, CHUK, CLDN4, CLDN7, CLOCK, COL4A3, COXFA4, DFFA, DVL1, DVL3, EIF3H, EP300, ERLEC1, F2, GABRR3, GNAI3, GPC1, GSK3B, GYS1, HDAC5, HEYL, HKDC1, HLA-DPB1, HYAL1, IFNA5, IFNB1, IFNGR1, IKBKB, IL17C, IRF9, KCNJ3, KDM1A, KRAS, KRT26, LILRA4, MAOB, MAPK1, MAPK3, MLF1, MRPL30, NDUFA2, NDUFA7, NDUFC1, NFKB1, NRAS, OR13C9, PAK6, PIK3CB, PIK3CD, PIK3R6, PLA2G10, PLCB2, PLCB3, PPP3CC, PRPS1, RAC1, RAF1, RAP1A, RB1CC1, RGMA, RNF41, ROCK1, RPS6KA1, SNRNP40, SOS1, STAT3, TAP2, TLR4, TLR7, TNF, UBE2E1, WNT4, YWHAB, ZNF461

Column: 41467_2024_48953_MOESM6_ESM.xlsx-Table_S3-4-Unnamed_115
Genes (76): ACAP3, AKAP13, APH1A, ARRB2, ATP6V1G2, CAMK1G, CCNE2, CDKN1B, CLDN6, CRK, CTNND1, CYCS, DDB2, DEFB4A, ENAH, ERBB2, FCGR3B, FGF23, FLNA, GNAI1, GNGT2, GPER1, GSTO2, H2BC17, HLA-DPA1, HRAS, IFNA8, INHA, ITCH, ITPR1, JMJD7-PLA2G4B, LEFTY2, LILRA5, LIMD1, MAPK1, MARVELD3, MC2R, MRPS9, MTOR, NAGLU, NDUFA1, NDUFA3, NDUFA6, NDUFB11, NFASC, NFKB2, NUDT2, OR2T1, PAK2, PARP2, PAX3, PIK3CA, PIK3R3, PLCB1, PPP2CB, PRL, PRPF31, PTEN, RAB9A, RAC1, RAC3, RELB, RYR2, SEC61G, SFTPA1, SHC2, SHC4, SP1, SPDYE1, SUCNR1, TAP1, TCF7L2, TLR4, VCL, WNT1, ZNF582

Column: 41467_2024_48953_MOESM6_ESM.xlsx-Table_S3-4-Unnamed_116
Genes (81): ACIN1, APC2, ATP6V1G3, AVP, BCL2L11, C1QB, CAMK2D, CASP9, CDK4, CDKN1A, CDKN1C, CLDN5, CLDN9, COL4A2, CTSD, DDB2, DROSHA, DVL2, ETV6, FGF22, FXR2, GABRG1, GABRR2, GM2A, GNAI1, GNAI2, GRK2, GSTO1, GYS2, H2AC14, H2BC18, HRAS, IFNA7, IKBKB, IL17B, IRF7, ITGAV, KRAS, LILRA6, MAOA, MAPK1, MARVELD2, MCU, MT-ND4L, NDUFA2, NDUFB10, NDUFS8, NUDT5, OR2L13, PAK1, PARP3, PIK3CD, PIK3R2, PIK3R3, PIK3R6, PKLR, PLA2R1, PLCB3, PLCB4, PPP2R1B, PPP3CA, PPP3CB, PXN, RAB31, RAB9B, RAC1, RASA1, RBX1, RGS14, ROCK2, RPL37A, RYR2, RYR3, SAV1, SEC61B, SHC1, STAT1, TCF7L1, TLR3, TSPO, WNT2

Column: 41467_2024_48953_MOESM6_ESM.xlsx-Table_S3-4-Unnamed_117
Genes (77): ACAP2, ACTG1, AMBRA1, AP1G2, APC2, ATP1A4, BUB1B-PAK6, CAMK2D, CASP8, CCND3, CCNE1, CD46, CDK2, CHUK, CLDN4, CLDN8, COL4A1, COX6B1, CSF1, CXCL8, CXCR2, DDB1, DDC, DVL3, ERBB2, FES, FOS, FXR1, GABRR1, GNAI2, GNGT1, GPC3, GUK1, H2AC20, H2BC15, H2BC21, HDAC1, HRAS, IFNA2, IFNA6, IFNGR1, IKBKB, IRAK2, JAK3, KIT, KNG1, MRPS16, MYLK3, NDUFA1, NDUFA2, NDUFA5, NDUFS7, NOS3, NTF3, OR4X2, PAK5, PARP3, PIK3C3, PIK3R2, PLCB1, PPP3CB, PTGS1, RAC2, RAMP1, RPS6KA3, RPTOR, SETD7, SFTPA2, SHC2, SNRPA1, SSR1, STAT3, STK3, TGFBR2, TRIP10, UCP1, WNT3

Column: 41467_2024_48953_MOESM6_ESM.xlsx-Table_S3-4-Unnamed_118
Genes (79): ARHGEF12, ATM, ATP1A3, ATP6V0D2, BBC3, BECN2, C1QA, CAMK2A, CASP9, CCND2, CDC25C, CDC34, CDKN1A, CLEC7A, COL4A3, COL4A5, COX6A2, COX6B2, CREB3, CSNK2A2, CXCR4, ENPP1, FLNB, FOS, FYN, GNAI3, GRK1, GSK3B, H2AC21, HRH2, IFNA1, IFNA6, IGF1R, IKBKG, IL22, IL3, INS, ITGA2B, JAK3, JMJD7-PLA2G4B, KLF2, MAPK7, MAPK9, MEFV, MRPS17, MT-ND4L, MYLK2, MYLK4, NDUFA1, NDUFS6, NECTIN1, NR1H3, NTF4, NUP43, OR4X1, PDPK1, PENK, PIK3CB, PLCB2, PPP2R1B, PPP2R2D, PPP3CA, PPP3CC, PRKAG2, PYGB, RAB35, RAC2, RP9, SMPD1, SOCS3, SPDYE3, SSR2, STAT2, SYMPK, TLR3, WNT1, WNT4, WNT7A, ZNF460

Column: 41467_2024_48953_MOESM6_ESM.xlsx-Table_S3-4-Unnamed_119
Genes (81): AP3S1, ATP1A2, AVP, BID, C1R, CAMK2B, CAMK2G, CAMKK2, CAPZA2, CASP10, CASP12, CASP9, CCKAR, CCL15, CCNA2, CCND1, CCNE2, CDK1, CDKN2C, COL4A2, COL4A4, COX6B1, COXFA4, CSNK2A1, CXCL8, DNAJC5G, EGFR, ENPP3, FAS, FGF21, FLNC, GNA15, GNAI3, GNGT2, GZMB, H2AC13, HDAC2, HDAC4, HLA-DPB1, IFNA4, IFNA5, IKBKG, ITPR2, JAK1, MAP2K2, MAPK8, MPDZ, MRPS14, MT-ND4L, NDUFC2-KCTD14, NDUFS5, OR9A4, PIK3CA, POMC, PPP2R2C, PPP3CB, PPP3CC, PRKAG2, PRKAG3, RAB8A, RAC3, RAMP2, RAP1A, RBMX, RPS6KA2, RYR2, SEC22B, SMN1, SOCS4, SRC, STAT2, TMPRSS4, UQCRHL, VTN, WNT16, WNT2, WNT6, WNT7A, WNT7B, WNT8B, XIAP

Column: 41467_2024_48953_MOESM6_ESM.xlsx-Table_S3-4-Unnamed_120
Genes (80): AGA, ARHGAP5, ARHGEF12, ARRB2, ATP1A1, ATP2A2, ATR, CAPZA3, CASP10, CASP12, CCNE1, CD226, CDK5, CDKN1B, CGNL1, CIRSR, CLDN9, COL4A5, COL4A6, COX6A1, COX6B2, CSNK2A3, DLG1, DYNC1H1, EFNA5, F2R, FCGR1A, FGF20, GABRG3, GHR, GNGT1, GNRHR, GRK4, GSK3B, H2BC12, HLA-DMA, HRH1, HSP90AB1, IFNA5, IFNB1, IFNGR2, IRAK1, JAK2, KLF4, KRAS, MAN1A2, MAP4K4, MAPK9, MLYCD, NDUFA3, NDUFAB1, NDUFS4, NEDD4, OR9A2, PARP1, PDE6D, PIK3CD, PIK3CG, PIK3R3, PLCB3, PLCB4, PPP2CB, PPP3CC, PTEN, PYGL, RAF1, RPS10-NUDT3, RYR1, RYR3, SF3A1, SMN2, SPDYE2, SUPT3H, TCF7L2, TMPRSS2, TNFAIP3, TTK, WNT11, WNT3, WNT7B

Column: 41467_2024_48953_MOESM6_ESM.xlsx-Table_S3-4-Unnamed_121
Genes (76): ANAPC4, AP3S2, BDKRB2, BMPR1B, C1S, CAMK2D, CASP7, CASTOR2, CCL14, CD40LG, CDC45, CHMP4C, COL4A4, COXFA4L2, CREB1, CTNNB1, CTSG, DVL1, EDNRB, EIF4A3, EIF4E, ERBB4, ETV7, FOS, G6PC1, GABRG2, GNA13, H2AJ, IBSP, IFIT1B, IFNA8, IRAK1, ITGAL, ITGB2, ITPR3, JAK1, KRAS, LBP, LLGL1, MAGI1, MAN1A1, MAP2K1, MAP3K7, MAPK3, MCU, MRPS15, NDUFA2, NDUFS3, NRAS, OR13C2, PAK4, PIK3CD, PIK3R3, PLCB1, PLCB2, POU5F1, PPP2R2B, PRKAG2, PRKAG3, RAC1, RAP1B, RELA, RPTOR, SLC9A1, SMAD2, SOCS1, STAT3, TCF7L1, TGFA, TGFB1, TRADD, UQCRHL, WNT4, WNT7A, XDH, ZNF57

Column: 41467_2024_48953_MOESM6_ESM.xlsx-Table_S3-4-Unnamed_122
Genes (76): APC2, ARPC5, ATP5PO, ATP6V0D2, BMPR2, CAPZA1, CASP3, CASTOR1, CCKAR, CCNA1, CDH1, CHAD, CLDN8, CXCL2, CXCL8, DRD1, DVL2, EP300, ERCC8, FBXO5, FGF21, GRK3, GUSB, H2AX, H2BC11, HCRT, HLA-DOB, HRAS, IFNA7, IFNB1, IL20, ISY1, ITGB1, ITGB3, MAP2K2, MAP3K3, MAPK3, MAPK8, MAPK9, MPP4, MRPS12, MYLK2, MYLK3, NDUFA1, NDUFAB1, NDUFS2, NECTIN3, NGF, OR13C4, PAK3, PDE6C, PDGFRB, PIK3CD, PIK3R2, PIK3R5, PLCB2, PLCB3, PLCB4, PPARG, PPP1CC, PPP2R2A, PRKAG1, PRKAG3, PRKG2, RANBP2, SOCS2, TBX3, TCF7L2, TGFB1, TNF, UBXN6, UQCRFS1, WNT7B, YWHAQ, ZEB1, ZNF33B

Column: 41467_2024_48953_MOESM6_ESM.xlsx-Table_S3-4-Unnamed_123
Genes (78): ACTC1, ADAR, ARF6, ARRB1, ATP6V0D2, BUB3, CACYBP, CASP3, CD44, CDK9, CDKN2A, CHMP4B, CNGA1, COL4A6, COLEC12, COXFA4L2, CYCS, DAB2IP, DDX23, DRD2, EIF3A, FADD, FGF21, GNAI1, GRK6, GSK3B, GSTP1, H2AC16, H2BC14, HAND1, HBEGF, HLA-DOA, IFNA2, IFNA8, IL4R, INS, ITCH, ITGA1, ITPR2, KRAS, LLGL2, MAP3K3, MAP3K4, MAPK1, MAPK8, MBTPS1, MRPS10, MTOR, MYLK3, NDUFAB1, NDUFV3, NECTIN2, NLRC4, NRAS, OR13C3, P2RY13, PAK1, PAK6, PALS1, PDE6B, PRKAG1, PYGM, RAC1, RAC2, RAC3, SLC17A5, SLC25A4, SRC, SSH3, TBXA2R, TCF7L1, THPO, TRAF5, TRIM37, WNT3A, WNT8A, YWHAQ, ZNF33A

Column: 41467_2024_48953_MOESM6_ESM.xlsx-Table_S3-4-Unnamed_124
Genes (78): ADORA1, AOX1, APC2, BUB1, CAMK2G, CCL13, CDKN1B, CDKN2B, CKS2, CLIP1, COLEC11, COX4I1, COX5A, COX6B1, COXFA4L2, CSNK1A1L, CXCL1, DVL3, EIF3E, ENPP4, ERBB2, FADD, FGF20, FGF23, FYN, GNAI1, GNAI2, GRK5, GRM1, H2BC13, HLA-DPB1, IFNA1, IFNA6, IKBKG, ILK, ITGB2, ITPR2, ITPR3, MAD1L1, MAP2K1, MAP2K4, MAPK1, MAPK3, MBTPS2, MLH1, MRPS11, NCOR1, NDUFS1, NDUFV2, OR13C5, P2RY14, PAK2, PDGFRA, PDGFRB, PIK3CD, PLA2G1B, PLCB1, PLCB3, PPP1R12A, PRKAG1, PRKG1, PRMT5, PTK2B, REST, RIPK2, RYR1, SLC18A1, SOCS3, SSH1, STAMBP, STAT4, TGFB3, TIAM1, TRIP12, U2AF2, VDAC3, WNT6, XIAP

Column: 41467_2024_48953_MOESM6_ESM.xlsx-Table_S3-4-Unnamed_125
Genes (74): ADSS2, AMH, ANAPC5, APC2, ARNT, ATP5PO, BCAP31, BDKRB1, BID, BNIP3, BUB1, C1R, CDC42, CDKN1A, CHMP4A, CRB3, CREB5, CXCL3, CYP4A22, DDIT3, DNAJB1, EBAG9, FADD, FCER1G, FGF22, FGF23, FYN, GHSR, GNAI3, GRK7, H4C15, HGF, IFNA4, IFNA6, IFNB1, IKBKB, IL21, INS, ITGB1, ITPR3, KRAS, LRRC4, MAP3K1, MEF2B, MT-CYB, NDUFA12, NDUFV1, NOS1, OR5AR1, P2RY11, PAK1, PARP1, PDGFRA, PDIA3, PIK3CD, PIK3R3, PLCB2, PLCB4, PPP1R12B, PPP2CA, PRLR, RPS27L, RPS6KB2, SLC18A2, SLC8A1, SOCS7, SP1, SSH2, STAT1, THOC2, U2AF1, WNT11, WNT7A, ZNF337

Column: 41467_2024_48953_MOESM6_ESM.xlsx-Table_S3-4-Unnamed_126
Genes (70): ANAPC7, CAMK2A, CASP9, CBL, CCR9, CDC42, CDKN2B, CFL2, CIITA, COX6B2, CXCL2, DAAM2, DNAH5, DNAJC5B, FGF18, FGF22, FOS, GNAI2, GPR35, IFNA13, IFNA5, IFNA7, IKBKG, IL6, INS, ITGA5, ITGB5, ITPR1, JAK1, KRAS, MACROH2A1, MAP2K2, MAP3K5, MAPK1, MAPK9, MCL1, MDM2, MEF2A, MRPL35, MYLK4, NAE1, NDUFA13, NEUROG1, NTRK2, NUDT16, OR2S2, PAK5, PIK3CD, PIK3R3, PLCB1, PLCB3, PLCZ1, PPP2CB, RAC1, RO60, RPS6, RPS6KB1, SART1, SELPLG, STAM2, STAT2, TERT, TGFB2, TGFB3, THBD, THOC1, VDAC2, WNT1, WNT7A, ZNF699

Column: 41467_2024_48953_MOESM6_ESM.xlsx-Table_S3-4-Unnamed_127
Genes (72): BECN1, BUB1B, CAMK2B, CASP1, CASP8, CCR8, CDKN1B, CFL1, CHUK, CLDN7, CTNNB1, CTSD, CXCL1, DDIT4, DIAPH1, DVL1, EDNRA, ERBB3, ESR1, F2R, GCGR, GNAI3, GRM2, GYS1, H2AC15, H2AC17, H4C14, HRAS, IFIH1, IFNA14, IFNA2, IFNA8, IGH, ITGAM, ITGB3, JAK1, KIR2DL1, LAMB4, MAP2K2, MAP2K3, MAP3K1, MAPK1, MAPK8, MAPK9, MEF2D, MEIS1, MRPL36, NDUFA10, NDUFA9, NOTUM, OR1Q1, PDE6A, PDGFRA, PIK3R2, PLCB1, PPARD, PXN, SLC25A4, SLC8A2, SOCS5, SRC, STUB1, TRA2A, TRNT1, UBE4B, UQCRHL, VDAC1, WASHC2C, WNT2, WNT7A, WNT7B, ZNF214

Column: 41467_2024_48953_MOESM6_ESM.xlsx-Table_S3-4-Unnamed_128
Genes (72): ASAP2, BDKRB2, BECN2, CCR7, CIITA, CREB3, CTF1, DAAM1, DEPTOR, DVL2, EP300, FGF17, GNA11, GRM1, GYS2, H2AZ1, H2AZ2, H2BW2, HLA-DMB, HLA-DQA2, HOXD10, HRAS, HSP90AB1, IFNA8, IKBKB, ITGAL, LAMB3, MAP2K1, MAP2K3, MAP3K7, MAPK8, MEF2C, MRPL33, MTOR, MYLK4, NDUFA11, NDUFA12, NDUFA8, NDUFAB1, NDUFB9, NOS2, OR51S1, OSM, PAX8, PGM2, PIK3CD, PIK3CG, PIK3R2, PLCB1, POMC, PPP3CA, PRKAG2, PUF60, RNASEL, SCTR, SHARPIN, SLC25A31, SLC25A6, SMO, SOCS6, STAT3, SYVN1, TAP2, TBC1D7, TCIRG1, TEAD1, TGFB2, THOC3, TJP2, TRIM32, WNT7B, ZNF577

Column: 41467_2024_48953_MOESM6_ESM.xlsx-Table_S3-4-Unnamed_129
Genes (71): ACVR1C, ANAPC1, ASAP3, ATP5PF, BCL6, CAMP, CCL11, CCR6, CD38, COXFA4L2, CREB1, CXCL3, DIAPH2, DNAH2, DVL3, F2, F2R, FCGR1A, FH, GNA12, GNAI3, H2AC14, HEYL, HGF, HLA-DQA2, HPSE, IFNA7, IKBKB, IL15RA, INSL3, ITGA4, KIR2DL2, LAMTOR1, MAD2L1, MAP3K2, MAPK3, MAPK9, MRPL34, MTOR, NDUFA13, NFKB1, NOS3, OR4A47, PAK4, PGM1, PIK3CD, PIK3CG, PLCB2, PLCB4, PMAIP1, PPP2R1B, PPP3CB, PRKAG3, PSTPIP1, RAC2, RIGI, RPS6KA5, SLC25A5, SPATA2L, STAT4, SUMO2, SVIP, TCIRG1, TEAD2, THBS1, THOC6, TJP1, TRA2B, TSC2, VSIR, ZNF334

Column: 41467_2024_48953_MOESM6_ESM.xlsx-Table_S3-4-Unnamed_130
Genes (71): ACAP1, ACVR1B, ANAPC2, ATP2B4, BNIP3, CACNG7, CAMK2G, CAV3, CCNE2, CCR5, CDC25B, CDKN1B, CLDN23, CLDN6, COX5A, COX5B, CREB3, CYTH4, DDB2, DDIT3, DNAJA2, DRD1, EIF2AK2, FEV, FGF16, FGFR1, FOS, FYN, GNA13, GNAI1, H2AC13, HLA-DPA1, HLA-DQA1, IFNA16, IFNA2, INSL5, ITPR1, KIR2DL3, LAMTOR3, LGR6, MAP2K1, MAPK8, NDUFA10, NDUFA7, NDUFB8, NFKB1, OR14C36, PAK3, PANX1, PPP3CC, PRKAG1, PTGS2, PTH2R, RELA, RHEB, RPL36A, RPTOR, SLC8A3, SNRPB2, STAT1, SUMO1, TAP1, THBS3, THOC5, TNFRSF13C, TSC1, TUBA1A, WNT1, WNT3, XIAP, ZNF212

Column: 41467_2024_48953_MOESM6_ESM.xlsx-Table_S3-4-Unnamed_131
Genes (68): ATP2B3, ATP5F1A, BCL2L2-PABPN1, BID, CASP12, CAV2, CCNE1, CCR4, CDKN1A, CLDN22, CLDN5, COL21A1, CR1, CREB1, CRTC3, CSNK1A1L, CYP2E1, DIAPH3, DNAH3, DNAJA1, DRD5, EGFR, FGFR1, GNAI1, GNAI2, GRM4, H2AX, H2BC26, HGF, ID2, IFNA17, IFNB1, IFNGR1, IKBKB, IL26, ITGA10, ITGAM, JMJD7-PLA2G4B, KCNJ3, KIR2DL4, KRAS, MAPK1, MAPK3, MAPK9, MAPKAPK5, MGRN1, NDUFA11, NDUFA12, NDUFA6, NFKBIA, P2RY10, PAK6, PGF, PIK3CG, PIK3R6, PLCB3, PPP2CB, RPS15A, SHH, SRSF10, SUMO4, THOC7, TSC1, WNT2, WNT4, YWHAZ, ZIC3, ZNF454

Column: 41467_2024_48953_MOESM6_ESM.xlsx-Table_S3-4-Unnamed_132
Genes (70): ARPC3, ATM, ATP2B2, ATP5F1B, ATP5PD, BAK1, BOC, CASP4, CBL, CCR3, CEBPA, CLDN4, CNGB3, CRTC1, CXCL12, CYP21A2, DAD1, DDB2, EFNA2, GAL, GNA13, GNAI1, GNAI2, GNAI3, GNAS, GRM3, GSTP1, H2AC16, HLA-DMB, HNRNPA3, HRAS, IFNA1, IL33, ITGA11, ITGA3, ITPR1, KIT, LAMTOR2, LGR5, LHCGR, MAPK1, MAPK8, MAPK9, MAPKAPK2, MDM2, NDUFA13, NDUFB7, OR5B21, PAK5, PCGF1, PGAM5, PGF, PLN, PPP3CA, RANGAP1, RBL1, RPS27A, RPS6KB2, RPTOR, STAT1, STAT2, SUMO3, TNFRSF13B, TRAF3, TRIM21, TUBA1A, WASHC2A, WNT3, YWHAH, ZNF333

Column: 41467_2024_48953_MOESM6_ESM.xlsx-Table_S3-4-Unnamed_133
Genes (66): ARPC4, ATP2B1, ATP5F1C, CACNG8, CAMK1D, CAMKK2, CASP5, CAV1, CLDN20, COX5A, CRH, CSF2, CYTH3, DDB1, DNAH8, EFNA2, EP300, FAS, FGF18, GLI2, GNAI2, GNAS, GNGT2, GRM1, HLA-DMA, IFNA1, IFNA4, IFNGR1, IFNGR2, KIF5A, KPNB1, LAMTOR5, MACROH2A1, MAN1B1, MAPK3, MAS1, MME, MRPS21, MT-ND2, NDUFA10, OR13A1, PDIA3, PF4V1, PHKG2, PPARD, PPP2R2D, PPP3CA, RAC3, RACK1, RAF1, RBL2, REL, RPS6KB1, RPS6KB2, RRAS, SMNDC1, STAT1, TEAD3, THBS2, TRAF2, TUBA1C, VDAC3, VHL, WNT2B, WNT4, ZNF211
